Paper: PMC8682051
Gene lists read by software from the paper's tables and supplementary files (Rummagene). Names were converted to human gene symbols, whatever the organism studied; row order is not kept.

Column: fpsyt-12-771082.nxml--Unnamed_1
Caption: As can be seen from **Table 4**  Correlation analysis of life meaning and social adaptationF2F3F4F5F6F7F8F9F10F11F12F13
Genes (10): F8 F11 F9 ATP5PF F12 F3 F5 F10 F2 F7
